Paper: PMC5937939
Gene lists read by software from the paper's tables and supplementary files (Rummagene). Names were converted to human gene symbols, whatever the organism studied; row order is not kept.

Column: v1.xml-Table_1-Unnamed_0
Genes (10): P2RY13 P2RX7 P2RX2 P2RX4 P2RY4 P2RY1 P2RX1 P2RY12 P2RX3 P2RY2
